Source: Rummagene, which extracts columns of genes from supplementary tables. Genes are given as human symbols even where the study used another organism, and not in the table's order.

Genes (323): HSPA8, CDC16, TTC21B, DNAJC25, ERP27, CCT8, VCP, BBS10, AIP, ANAPC5, TRAPPC12, PFDN4, SERPINH1, BAG1, TXN, SEC63, ODAD4, PPIC, STUB1, GRPEL1, PPWD1, DNAJC5G, IFT56, DNAJC6, P4HA1, PEX5, PDIA3, FKBP2, KLC1, FKBP5, DNAJC4, TOR1A, FKBP1A, PLOD1, ST13, TMX2, CCT4, IFT70A, PPIL3, HSP90AB1, ZFC3H1, TMX4, DNAJC10, LRP2BP, CDC23, P4HA3, BBS4, TTC19, PFDN1, PPIB, ZMYND12, DNAJA4, NCF2, AFG3L2, SH3TC2, PDCD11, AIPL1, LONRF1, HSPB1, DNAJC27, TMTC4, GRPEL2, DNAJB4, DNAJC9, SUGT1, BAG2, TTC5, IFIT5, DNAJC14, HSPA1A, IFIT3, FKBP4, CANX, FAXC, CDC37, XAB2, CFAP70, HSPA1B, ERP29, DNAJC12, DNAJB11, TMTC2, HYOU1, DNAJB9, MZB1, PDRG1, PDIA4, TTC29, CRNKL1, EDEM2, TTC17, DNAAF4, PPIA, CRYAB, DNAJC2, TTC28, HSPB7, CNOT10, CCT6B, FKBP6, PPIL2, HSPA13, ATAD3A, HSPH1, HSPA5, TTC36, CDC37L1, FKBP9, DNAJC17, NLN, TTC39A, TXNRD1, WDTC1, DNAJC11, QSOX2, TTC9B, FKBP10, PPIL1, CDC27, SGTA, TOMM34, PDILT, ASPH, ANAPC7, BAG6, PPID, DNAJB6, FKBP8, CALR, DNAJA1, TMTC3, SACS, TOR2A, RAPSN, HSPD1, TOR4A, TTC23, DNAJB13, DNAJB14, PDIA5, TXNDC11, IFIT1, TTC3, HSCB, EDEM3, NAA16, TTC1, TTC7B, IFT88, PTGDS, HSPB8, DNAJC18, PFDN6, TTC12, TTC6, KLC4, CCT8L2, RPAP3, TTC22, DNAJC5, AGR2, TXNDC5, DNAJB8, CCT7, TTC39B, DNAJC13, DNAJC1, PPIH, ERP44, DNAJC21, EDEM1, PPIL6, DNAJC16, TTC27, DNAJC5B, GAK, DNAJB12, PTGES3, P3H2, CTR9, PHB2, TMX1, TONSL, OGT, HSPA4L, ATAD3C, CLPX, NAA15, DNAJC3, APPBP2, HSPB6, HSPA2, PPIAL4A, SRP68, HSPA9, HSPB9, FKBP11, KDM6A, TTC14, PRPF6, PSMG1, HSPA12A, LONP1, TCP1, CABIN1, FKBP14, TTC33, PPIAL4G, TANC1, PLOD2, NASP, PPIF, TUSC3, DNAJC15, BCS1L, GTF3C3, ERLEC1, TOR3A, FKBP7, EMC2, TTC9, STIP1, TTC21A, BAG3, CLPB, HSP90AA1, QSOX1, ERO1B, CWC27, UNC45A, DNAJC8, HSP90B1, ATAD3B, OPA1, NKTR, UNC45B, GPSM2, ODF1, CCT2, PPIE, PEX5L, IFIT1B, PPIG, TTC16, DNAJC19, HSPA14, CCT3, AHSA1, TTC8, VBP1, TTC32, PDIA6, PDIA2, ERO1A, TXNDC16, FKBP3, TXNRD3, HSPA6, DNAJC28, DNAJC30, DNAJB7, BAG5, P4HB, FICD, HSPE1, FKBPL, PFDN2, TMTC1, CCT6A, SGTB, TRAP1, PPP5C, PFDN5, DNAJA2, GPSM1, KLC3, DNAJC24, PHB1, CCT5, TTC7A, IFIT2, TOR1B, DNAJB5, DNAJA3, TTC13, PRDX4, FKBP15, P4HA2, SPAG1, DNAJB1, FKBP1B, TMX3, SRP72, HSPB2, TTC4, TTC9C, PPIL4, TTC24, HSPBP1, TXNDC12, UXT, HSPA12B, DNAJB2, SH3TC1, UTY, TOMM70, NOXA1, ZC3H7B, HSPA4, CRYAA, BAG4, SKIC3, CLGN, URI1, DNAJC22, HSPA1L, KLC2, LONRF3, HSPB3, PLOD3, SIL1, MKKS, DNAJC7
Column: 41467_2019_14082_MOESM5_ESM.xlsx-Chaperome_members-Gene
Caption: for each identified protein based on MS/MS spectral counts are found in Supplementary Data **1**  Supplementary Data 1

Paper: PMC6965647
